Paper: PMC12219151 (part 2 of 3)
Source: Rummagene, which extracts columns of genes from supplementary tables. Genes are given as human symbols even where the study used another organism, and not in the table's order.

Column: 41467_2025_60654_MOESM4_ESM.xlsx-Fig_4a-target_gene
Genes (740): ELL3, PDZD4, SYNRG, PCDH7, CHST3, DUSP14, NFASC, HSD17B3, GPC1, SLC37A1, CREB5, BNC1, KLK2, GRIN1, PLCH2, AIF1L, NLRC3, LRRC3B, CNTNAP2, CCDC102B, PAK1, LORICRIN, KRTAP4-2, SHANK2, MTSS1, GNAL, LRRN2, MTMR3, HOXA9, TRERF1, WWC2, QKI, OCA2, KIRREL1, EFEMP2, DISP3, MTARC1, SAMD11, SCAMP4, MICOS10, FGF8, EGR3, TBX3, ARL4C, PLPP2, SYT7, CD44, CERK, KIAA1614, GJA1, MARVELD1, GABRB3, BIK, FBXL2, EHF, MYOM2, KRT28, TSKU, IGF2BP3, MLPH, RAPGEF3, MUC3A, WWC1, NUDT19, APCDD1, BHLHA15, AFMID, EEF1A2, SDR42E1, KRT19, ARHGAP24, KRT38, SSTR2, MDH2, MDFIC, SINHCAF, TENM3, PRAC2, SMAD7, KRT37, ADRA2C, C11orf52, GRTP1, GPR160, PADI2, ELFN1, ANGPTL2, SCNN1A, GRHL2, MED12L, CRACR2B, DCST2, SULF2, PKP1, TCF4, DYNC1I1, WNT6, RORA, MSX2, FOXO6, JHY, MAGEA4, MYRIP, CELF2, COL4A6, EPHX1, TFF3, LAMA1, OR2A42, SIGIRR, KCNMA1, LUZP2, FN3K, MYH14, CACNA1I, TTL, WNT5A, MSTO1, CACNA2D3, STK32B, AXIN2, SLC12A7, MAL2, TOM1L1, CACNB2, DDAH1, GPR87, REPS2, LRRK2, FOXA1, PPP1R13B, ABCC8, ZFHX4, ADGRL3, ITM2C, REEP6, SHC2, KCNH5, TJP2, TGFA, CHRNB4, LAMA3, TNS3, NXPH3, KLHL26, SMAD6, C1orf116, LY6G6C, KRTAP2-1, ATP6V1C2, NAV2, HR, KCNH2, KRT32, MMP14, IRS1, TSPOAP1, ITGA6, PITX2, FAM3B, EXOC6, DLX2, HS6ST1, KCNV1, SREBF1, EDN3, NHSL3, PXMP4, KRT33B, PIWIL2, SEZ6L, ST6GALNAC2, JAM3, PHPT1, AMACR, AURKAIP1, SLC25A42, ATXN1, ENTREP2, FMN1, EPHA6, IRX6, PRAME, KLF10, APOD, TNFRSF19, SYNGR1, ASRGL1, MGAT4C, ZNF829, MMP15, TIAM2, ZNF229, TTC6, DHTKD1, KRT39, SMAD3, ZNRF3, KRTAP4-9, TMEM108, NYAP2, B3GAT1, BAG2, SPDEF, INPP5J, MUC1, PDZRN3, PAQR6, TMEM45A, TRIM29, HSH2D, EOGT, CAMK2B, CLDN3, NAB2, ECHS1, KRT34, SACK1F, PITPNM3, SVIP, TRPM4, CHRM4, CRYBG1, KRT85, ZNF569, KRTAP2-4, LPCAT2, SLC13A3, HS3ST3A1, KRTAP3-3, CACNA1H, FARP1, PTP4A3, QSER1, MGST1, CBR3, PKP2, SAG, KRTAP1-5, ABCA3, DZIP1, SERPINB5, SERPINF1, NT5DC1, TSPAN8, STXBP1, MGAT4A, TRIM51G, FGFBP1, KIF1A, FGF13, RAP1GAP2, PRSS8, BCAT1, WHAMM, CAMSAP3, CCDC68, FAAH, ZNF552, MFAP2, FOXP4, KRTAP3-2, PRELID2, IGSF11, C2CD4C, LPAR1, ZNF471, TREX1, TENM2, KLK4, B4GALNT3, DGKA, TALDO1, EVI2B, NCOA3, KRTAP9-8, RBBP8NL, ZBTB18, SCRN1, SPIRE2, SEMA5A, RNF175, SFN, NR2F6, NANOS1, SLC43A1, SAMD10, PHKA1, ZNF793, ZNF697, ZG16B, FAM169A, SLC9A2, BMP4, MAPT, FHL2, RASGEF1B, MCF2L, C1QTNF12, ZNF350, C1QTNF1, BRINP1, DSC2, TBL1Y, TBL1X, TMEM184A, EEFSEC, HSPB8, GLI2, ASTN2, EVC2, KRTAP1-1, AJUBA, LLGL2, KRTAP4-4, ZNF528, ELAPOR1, GXYLT2, HMX1, ZNF677, TLCD4, PDIA4, FNDC3A, EPSTI1, OR8A1, USP17L2, SDC4, ZDHHC11B, ANK1, PYROXD2, RAB3A, CDC50B, HGD, ADAM23, SGCD, SMAGP, SACK1G, CPLX1, IRS2, PADI3, USP54, MIDN, XPR1, SULT2B1, AFAP1L2, TMPRSS2, NUDT18, TMC4, FAM229A, KREMEN1, IVL, HRH1, PLCXD2, OCLN, RSPO2, FRMD6, SIM2, TCHHL1, NXN, CHST15, ADCY7, MANEAL, LINGO2, UBE4B, OSBPL3, ASPHD2, BAIAP3, C8orf82, PEBP1, EHD3, ITGA5, NGEF, NOG, CD47, GPSM2, PROM2, AMOTL2, OAZ3, KRTAP2-2, PCDH9, MPIG6B, MPC2, ZNF488, CACFD1, PNLDC1, SLC3A2, OPCML, EPCAM, NACC2, FGF11, PAK5, ENDOU, KRTAP4-7, HOXA13, ZNF550, ANO9, KCNG3, KRTAP9-3, DUSP2, CNKSR1, ZBTB7B, PACSIN1, GAD2, USH2A, DNAAF11, CATSPERB, ZNF521, PTP4A1, SP7, PLPP4, PRR15L, NHSL1, OR7A5, DCBLD2, NOTUM, SUSD6, FOSL2, STXBP2, HTR2A, BASP1, NPTXR, PRDM1, RAB17, ZNF70, MCCC1, HOMER2, CTSH, ST8SIA1, OAF, IRX2, DNAJC30, CYFIP2, VEGFC, EIF4EBP3, ALDH6A1, ZNF717, NYNRIN, BMP2, GPRC5D, ZNF215, PTK6, VPS37C, SALL1, ROBO2, KLK3, GABRQ, PIP5K1B, KRTAP2-3, PRR9, FAM174B, SLC25A23, MACF1, PRR5L, SEC11C, GREB1, RNF207, PPDPF, OLFML2B, KRTAP4-6, PPP1R9A, MYO3A, AKAP1, HMCN1, NFIX, BCAR1, FOXF2, HID1, PLS3, CAMSAP1, SIX1, HTRA1, HHAT, HERC6, PDE9A, CFAP90, SEMA4D, FOXO1, RET, HOXC10, ZNF667, RAPGEFL1, TMC5, CYB5A, LY6G6D, RHPN2, AFF2, MAFA, LRRC15, P2RY2, LRIG1, KRTAP4-12, PRAC1, TSPAN15, RGL2, HDAC9, ZNF880, CADPS2, ERBB3, CTNND2, DPY19L1, CELSR1, KLF12, UNC13B, ABHD11, HOXC13, JARID2, RASL11B, RPH3AL, FAM178B, OR10D3, LRTM1, JAG2, KIF7, SPTBN4, TGIF2, SLC20A2, FAT3, NSMCE4A, CLDN7, NECTIN1, CLSTN2, CYP2S1, IGF1R, ULK4, ZMAT4, EN1, KRT31, IGSF3, DLX3, DLC1, POLR1A, RELL1, RDH10, TMEM25, RHBDL3, SLC5A1, UBASH3B, ID3, UNC5B, SP6, HPN, TAPBPL, CRYL1, DNAH10, SLC45A4, NOS1, S100A3, AK8, BICD2, SYT14, OR8D1, ZDBF2, SLC39A14, TRPC3, PACRG, LAPTM4B, LIMCH1, HPS4, IL17RC, RSPO4, PCDH19, CYTH1, SYNE4, TJP3, SRMS, PLIN5, DKK4, UNC80, DOCK8, MYCBPAP, SRCIN1, ZNF185, KITLG, RELT, ACADSB, TOB1, LDHB, TATDN2, RORC, CITED4, KRT27, NOS1AP, ARHGAP20, SMPDL3B, RND3, EFHD1, CYP4V2, MDFI, RARG, SIRPA, PTCD3, BCL3, C8orf48, CYP4F11, KRT33A, BCL11A, NKD1, KRTAP4-1, PADI1, GRB7, CIB1, KRTAP3-1, SNX7, HEBP2, ADAMTS2, KRTAP1-3, IGF2R, RPS6KA6, TSPAN5, HOOK1, AFF3, WTIP, ZNF345, TBC1D8, PRKCD, AOPEP, CAPN13, NKX2-5, PKD1L1, ARL4D, WNT9B, UPF3A, GAN, NSUN7, CLIP4, PLIN4, ADCY3, MESP1, KLF13, EPHA10, NCS1, GOLPH3, FSCN1, FLNB, FGF22, RAP1GAP, CALML3, BDH1, SLC7A5, DLGAP1, ZNF610, ANKRD24, RTN4, PAK4, DST, LAMB3, AR, PPP1R1B, FBXW7, TMEM45B, NQO1, PRR36, SIDT1, CDH3, CABP4, SYK, NWD1, HSD17B4, DUS1L, LEF1, SOWAHC, TTC39A, WNT10A, MBOAT1, ELF3, GABRA3, DOP1B, TMC6, ATP2C2, LRG1, WIF1, LBH, NEU2, FSTL1, PIEZO2, CTSB, RUNX2, H2AJ, ARHGDIG, PRDM5, NIPAL3, ARRDC1, RLBP1, ZNF607, HS6ST2, SERTAD4, TAFA5, KRT18, AP1M2, CBLC, C1orf226, LETM2, RFLNB, ENTPD3, TMCO4, ERMP1, KRT23, RAB25, FAM222A, MYO16, BAMBI, EPHA2, ZNF503, NAAA, EPB41L3, NEXMIF, SUGCT, PDK1, ITGB4, FLG, HOXB13, RAB3D, CDH1, PHLDA1, SYNPO, MMS22L, TNS4, CCL2, GRIK4, PTPRF, CTSC, STAP2, MPC1, AJAP1, AZGP1, BMP7, LONRF2, ZNF875, MMP11, FOXN4, PGLYRP3, IGSF9B, MRC2, DLX4, ASS1, TCIM, TMEM178A, RGS11, CLDN4, FBN2

Column: 41467_2025_60654_MOESM4_ESM.xlsx-Fig_4b-target_gene
Genes (421): KRTAP1-1, FOXO1, TIAM2, CLSTN2, APCDD1, PADI1, AXIN2, ENDOU, ULK4, PRR9, DSC2, MYO16, ST8SIA1, SINHCAF, STXBP1, LDHB, HTR2A, TGIF2, NOTUM, SCRN1, KLF10, CHST15, EVI2B, KIRREL1, CITED4, MYO3A, HR, ASPHD2, BMP7, AOPEP, GJA1, FGF11, IRX6, STK32B, FSTL1, NOG, KRTAP2-3, CREB5, FSCN1, DGKA, KRTAP4-12, TBL1Y, MED12L, SP6, FAM178B, PLS3, IVL, TENM3, EOGT, KITLG, SNX7, EPSTI1, MAFA, TNS4, ITM2C, ELFN1, XPR1, GLI2, GPRC5D, HTRA1, KLF13, HMCN1, AMOTL2, KIF7, HDAC9, CTSH, MFAP2, PAK1, KRTAP2-2, RELT, PIEZO2, DCBLD2, WWC2, WNT10A, SFN, HMX1, NANOS1, NAB2, FGF22, LAMB3, C1QTNF12, TRIM51G, KRTAP4-1, SEZ6L, ENTPD3, RAPGEF3, RLBP1, SUSD6, KLF12, COL4A6, VEGFC, IRS1, NXN, NUDT18, SYT14, MTSS1, ARL4D, IGF2BP3, RNF175, SACK1F, IGSF11, FOXF2, KREMEN1, PLCXD2, CHST3, NAV2, ZNF697, ADCY3, GPSM2, FHL2, EPB41L3, EN1, RARG, TAFA5, IGF2R, KRT32, KRTAP3-3, SERPINB5, AK8, OSBPL3, MPIG6B, CTSC, AFF2, SAG, TSKU, CCDC68, KRT33A, OR8A1, ZNRF3, ZNF185, CHRM4, PGLYRP3, SP7, GPC1, GAN, GAD2, OAF, MMP11, EFEMP2, NCS1, PAK5, NKD1, IGSF3, SLC39A14, BCAT1, RASL11B, NGEF, LAMA3, UNC5B, ARHGAP24, C1QTNF1, ZNF488, KRT27, MARVELD1, SACK1G, B4GALNT3, ZMAT4, KCNV1, ZNF503, SIRPA, KRTAP3-1, AJAP1, PNLDC1, GABRQ, ARL4C, DKK4, MMS22L, DNAH10, FGFBP1, GPR87, LPCAT2, HRH1, USP17L2, PITX2, GRIK4, WIF1, ASS1, C8orf48, LBH, LRRK2, KRTAP2-4, TMEM108, MYCBPAP, CLIP4, HS3ST3A1, CD44, LRRC15, KRT85, EGR3, EVC2, ANGPTL2, CAMSAP1, PCDH19, FBXL2, MTMR3, ZDBF2, EFHD1, PRELID2, SYNPO, CELSR1, SAMD11, SOWAHC, TGFA, ERMP1, BMP4, LPAR1, LINGO2, NECTIN1, SLC7A5, NEU2, KRTAP4-9, SERTAD4, KRTAP1-5, PHLDA1, MDFI, AFAP1L2, USH2A, TMEM45A, NYAP2, JAM3, PPP1R13B, SLC20A2, KRT39, LETM2, NOS1, SMAD3, PKD1L1, WTIP, ADRA2C, UBE4B, CRYBG1, LRTM1, DPY19L1, LUZP2, ITGB4, KCNH5, ST6GALNAC2, RAPGEFL1, MYOM2, PTCD3, WNT5A, PTP4A1, GNAL, MMP14, DUSP2, PCDH9, SUGCT, KRT37, KRT34, BICD2, ZNF215, SMAD7, TRIM29, RSPO4, HSPB8, SALL1, JHY, SERPINF1, DYNC1I1, TSPAN5, KCNG3, PACRG, DLC1, SMAD6, PRDM5, QKI, OPCML, KRTAP4-2, MDFIC, FRMD6, DLX3, KRTAP9-8, FGF8, DOCK8, BCAR1, PLPP4, NLRC3, DST, CDH3, FLG, PRAME, CERK, TRPC3, PADI3, FBXW7, KRTAP3-2, KRT31, NYNRIN, ATXN1, KIAA1614, QSER1, BCL11A, RHBDL3, DLX4, PDIA4, MGAT4C, MACF1, KCNMA1, PKP1, CTSB, TNS3, UNC80, TTL, ADCY7, LY6G6C, KRTAP1-3, ZFHX4, KRTAP2-1, LY6G6D, CYTH1, MSX2, TENM2, NKX2-5, KRT28, WNT6, CACNA1I, RSPO2, PDK1, SLC3A2, DLX2, OLFML2B, ARHGAP20, OR2A42, HOXC10, ADAM23, FNDC3A, CCL2, FAM222A, JARID2, PLCH2, KRTAP4-4, BRINP1, LORICRIN, LAMA1, WNT9B, TCF4, CACNA2D3, FAT3, AJUBA, RUNX2, HSD17B3, FOSL2, ROBO2, CHRNB4, POLR1A, RELL1, ZNF521, KRTAP4-7, CYP2S1, HOXC13, CELF2, SMAGP, PADI2, HHAT, BAMBI, RASGEF1B, ENTREP2, SULF2, SYNRG, ZNF70, UBASH3B, DLGAP1, MRC2, MAGEA4, JAG2, CCDC102B, PCDH7, BMP2, HPS4, PIWIL2, OR8D1, ITGA5, NCOA3, PRR5L, LAPTM4B, NHSL1, PRDM1, GXYLT2, KRTAP4-6, ITGA6, SYK, FMN1, DZIP1, NXPH3, DUSP14, EHD3, RTN4, S100A3, LRRC3B, RORA, BAG2, CALML3, OR7A5, ID3, TCHHL1, DNAAF11, KRTAP9-3, KRT38, TNFRSF19, GABRA3, SEMA4D, ADGRL3, FAM169A, RDH10, LEF1, SGCD, ADAMTS2, KRT23, OR10D3, KRT33B, EDN3, P2RY2, FBN2, SEMA5A, OCA2, EPHA2, BNC1, RND3, RFLNB, SSTR2, IGF1R

Column: 41467_2025_60654_MOESM4_ESM.xlsx-Fig_4f-sample; 41467_2025_60654_MOESM4_ESM.xlsx-Sup_Fig_4b-PDX; 41467_2025_60654_MOESM4_ESM.xlsx-Sup_Fig_4c-Cell_line_Organoid; 41467_2025_60654_MOESM4_ESM.xlsx-Sup_Fig_4d-sample; 41467_2025_60654_MOESM4_ESM.xlsx-Sup_Fig_4e-sample
Genes (22): SMAD1, SMAD4, ID2, BMPR1B, SKI, BMPR1A, RUNX2, MSX2, SMAD9, ID1, PRRX2, BMP4, SMAD5, EP300, SMAD7, SMAD6, ID4, CREBBP, SKIL, DKK1, ID3, BMPR2

Column: 41467_2025_60654_MOESM4_ESM.xlsx-Fig_4g-target_gene; 41467_2025_60654_MOESM4_ESM.xlsx-Sup_Fig_4m-WCM3672
Genes (291): SIGLEC5, NRG3, C11orf21, CD6, ADARB2, ZFP92, KLF2, GSN, PKIG, SH3BP1, RNF175, FERMT3, METRNL, LDB2, SPRY4, ADCY4, NOVA2, NUAK2, PLEKHO2, FCAR, GNA15, FGR, ICAM4, TRIM22, NRROS, FBLN1, ATP10A, PRDM16, AJAP1, UMODL1, ZBP1, C16orf54, KHDRBS2, MYO15B, SPI1, LCK, EFNB2, P2RX1, PDLIM4, CEP295NL, MAP4K1, RASA3, APOL3, FLNA, PSORS1C1, WSCD1, ITGA4, AGER, IRF1, CLDN5, KCNAB2, CORO6, WDFY4, S1PR4, RASGRP2, FBXL7, INPP5D, DUOXA1, GPSM3, KLF4, GABBR2, CCDC85A, RHBDF2, ARRB1, PTGER4, ARHGAP45, PREX1, MYO1G, KRT7, MS4A4E, RUNX3, RNF166, PSTPIP1, FES, MOXD1, TOR4A, RADIL, KRTAP10-6, TBX21, NFKBID, ARMCX1, FGD3, ATP13A4, UNC13D, SYNE3, CD300A, ABCG1, JAK3, SLC24A4, FZD4, PLXNA2, FUT1, SLFN12L, TMEM150B, PDLIM1, SLCO3A1, TMEM52B, SMIM41, CPNE8, RAPGEF3, CACNA1F, CTSW, LAMA5, CAMK4, ARHGEF2, KL, FAT4, TMC8, PLK3, PPP1R18, RASAL3, LILRA1, SOX7, PIK3CD, CLEC14A, VGLL3, RHOH, ITGAL, LILRB1, HCK, TCF4, STK10, S100A3, LTBP2, PKD2L2, PLXNC1, TAP1, THEMIS, SEMA3F, RHOBTB2, SPNS3, TMEM106A, HSPB8, NDNF, OBSCN, SCN5A, B3GNT8, STAB1, VEGFC, CD8A, SEMA3B, GMFG, LHFPL6, PCSK5, FMNL3, CYBA, CYTH4, PARVG, TRPV2, PHLDB1, DYNLT4, ITGAX, ITGA5, MGAT3, ENDOU, UNC5B, NFATC2, KCNK3, POU2F2, PGGHG, ITK, ARAP3, PRKG1, PLAC9, THEMIS2, PXDN, STAT5A, PRICKLE1, IKZF1, RFTN1, EPB41L3, FMNL1, FGFR1, AKNA, SYNE1, ACE, IRAK3, BCL11B, GAS7, UBASH3B, PPP1R16B, APOBEC3D, SHANK3, PRKCB, ZC3H12D, NCF4, MSRB3, IGSF6, CD55, CELF2, CCR10, ITGA3, LRRC4B, MATK, DEPP1, ANO2, TAMALIN, TBX2, ITGB2, TGFBR3, APBA2, ADCY7, MPIG6B, STAC, PPARGC1B, SIGLEC14, LCN10, DOCK8, ARID5A, CPAMD8, CYRIA, TPSG1, DOCK6, DOCK2, PIK3R5, CAVIN1, ZAP70, SLC15A3, HYCC1, DOCK10, BCAT1, HLA-B, PDE4A, KSR1, PTPRCAP, P2RY2, ARHGAP30, LMNA, PYHIN1, ITPRIPL1, CRISPLD2, ITPRIP, VAV1, ARRDC2, GRAMD1B, CDKL2, MSN, NBL1, CAPG, PRAM1, CSF2RB, CORO1A, SASH3, CTF1, ZNF831, TMDD1, CD5L, WIPF1, BTNL8, ST8SIA4, ARHGAP23, UST, TTC7A, PBX4, RFX2, ERFL, RSPO4, ABHD17C, NLRP1, B3GNT7, ALOX5, KCNMB4, ADIRF, SH3BP2, SLIT2, KLHL6, CHST11, CBFA2T3, CARD11, AHNAK, MEIS2, C5AR1, ESAM, SYTL3, PLCB2, ITPKB, PTPRE, LILRB2, OSR1, DEF6, EPAS1, SEC14L1, TFEC, IL4R, ARHGAP4, TSPAN32, DGKA, CYTH1, PREX2, PHACTR1, NPR3

Column: 41467_2025_60654_MOESM4_ESM.xlsx-Fig_4h-target_gene; 41467_2025_60654_MOESM4_ESM.xlsx-Sup_Fig_4m-CA0090
Genes (288): SLC17A9, FCRL5, PLEKHO2, TGFB1, GMFG, BATF, CDCA4, ARL11, LAPTM5, ARHGAP15, BAK1, RUNX3, CD300A, FAM78A, MMP25, ADGRG3, PRKCB, SLC25A37, EVI2B, SLC43A3, RNF166, FPR1, MATK, SLC22A16, CD79B, ABCA7, BIN2, RGS19, SERPINB1, SPTA1, S100A6, SPI1, SHISA7, PTPN7, RGS14, TMEM71, ARHGAP30, RPL13, IL17RA, PTPRCAP, DOK3, ZNF80, RHOH, FMNL1, PIK3R5, PCSK9, TRIM58, CYBA, MAFG, SIGLEC5, RFLNB, PYGL, BCL2L1, HCK, LILRA2, RIPOR3, GALNT6, UBAC1, DOCK2, CCDC194, LAT, CD96, ARHGAP4, ATOSB, FLI1, IRAG2, CARD11, TKT, RIPK3, MSN, DPF3, CAPN12, KCNAB2, C11orf21, APBB1IP, TMC8, TRIM10, SLC24A4, BCL2L12, CCDC169, CYTH4, UNC13D, NCF4, APOBR, JAK3, ITGAL, PLCB2, SMOX, TFRC, MYO1F, SLFN14, GMIP, MAP4K1, KCNH2, WAS, TBX21, ADGRE3, RIPOR2, ROGDI, LYL1, KCNE1, RASGRP4, RELT, ITGB2, PRSS21, PEAK3, RCSD1, IFFO1, APOBEC3D, OR2W3, MFNG, SMIM5, ZBP1, IRAK3, S1PR4, LGALS3, MGAM, SLC1A5, NIBAN3, DEF6, MZB1, LY75, ITPRIPL1, P2RX1, PNPLA2, SNX20, ANXA3, CAPG, TPST2, PSTPIP1, MPO, GSTO1, DGKZ, EHD1, ADD2, TOR4A, PRR33, NLRP12, VAV1, CSF3R, SLC26A8, HPS1, FGD3, STING1, ITGA2B, CORO1A, CD79A, PRAM1, CD5L, EFHD2, SPN, ETHE1, NFAM1, GNG2, LTF, CTSW, FGR, SPNS3, EHBP1L1, ST6GALNAC4, FLOT2, GATA1, TCF3, FES, HRH2, CD8A, ITGA4, ITK, ITPRIP, GLT1D1, TSPAN32, IL4R, TIPE2, RBM38, PPP1R18, SLC7A5, SASH3, ATG16L2, RILPL2, BTNL8, GSDMD, NAALADL1, PRKCQ, PTPN6, SH3BP1, FCRL2, BCL11A, GSTP1, LILRB2, TMCC2, RASAL3, S100P, PYCARD, FUT4, LTB, MAP2K3, HLA-F, TNS1, STK10, NHLRC4, ARAP1, ZFP92, SPTB, DOK1, DOK2, B4GALT5, SYTL1, NINJ2, P2RY2, TANGO2, TREML2, ANPEP, KLHL6, DPEP2, GNA15, RGL4, CD200R1, FCAR, SIPA1, CCDC88B, LRG1, IKZF1, TUBA4A, LXN, RAC2, ZAP70, GFI1B, NBEAL2, RNF123, TMEM132C, NLRC5, FERMT3, PTPN22, MAPKAPK3, GBGT1, KIAA0513, WDFY4, APOBEC3G, GRAP2, LCK, KLF2, DYSF, ST3GAL2, MYO1G, LILRB1, PSTPIP2, PIK3CD, CD6, KCNE3, AGER, C16orf54, PREX1, ICAM3, GPSM3, THEMIS2, MPIG6B, MARCHF3, TDRD9, INPP5D, DHRS13, VASP, UBE2O, CR1, PARP15, TNFRSF1B, ARHGAP45, PYHIN1, CCRL2, SLFN12L, TSKS, PRTN3, NRROS, RASGRP2, ICAM4, FAM178B, YBX3, RILP, SCN5A, SIGLEC14, VILL, JDP2, OSM, TMT1A, CARMIL2, FCRL1, TNFRSF10C, VAMP5, KLF13

Column: 41467_2025_60654_MOESM4_ESM.xlsx-Sup_Fig_1b-gene
Genes (1683): TNXB, KCNJ12, GPR158, CBFA2T3, CACNA1I, TGM3, NOVA1, AMIGO2, S100A11, INMT, LIPH, POTEF, MACC1, ELF5, NOTCH2NLC, NOS1, PCDHGA8, RGPD5, RASD1, CASKIN1, H2BC13, SDK1, PLG, ACSM2B, PARM1, FGFR2, CTTNBP2, MUC1, CFAP54, NIBAN1, AHSG, CDKN2A, EPPK1, DSCAML1, HLA-DQB1, TUBA3D, ARHGEF5, IGFN1, NRSN1, FGG, ASPNAT, CHGB, RBM15, DHRSX, LAMC3, WFDC2, IGSF1, ORM2, COL8A1, IRX2, CTNND2, ADH1B, SLC11A1, L3MBTL4, ZNF750, AKAP17A, GREB1, CKB, TOX, PI15, ERBB4, ZBED6, NELL2, ABCA12, SDR16C5, TSPEAR, TRHDE, NEFL, ADAMTS14, STEAP2, RNF183, TRPS1, BCL11A, PLEKHN1, SHISA9, GPC5, CACNA2D3, KCNMB2, SPTB, PHYHIPL, EPHA5, SACK1F, KRT19, ADAMTS4, SEZ6L, TNS4, FAM110C, PCDHA5, SCNN1B, C9, CEBPD, H3C7, FGF9, CNTN3, DSCAM, HSD17B6, ZNF460, AMIGO3, ANGPTL4, S100A14, NEFH, OPRK1, ADGRL3, ZNF84, RALYL, PLPP1, ABCC11, DSG3, TBC1D3L, TMEM176A, CRTAC1, SECTM1, CHRNA4, SCN7A, ATP1A3, LCP1, NSG2, C7, ADAMTS1, ST8SIA3, MAGEA12, FCGBP, GDNF, AMER2, HSD17B13, ZIK1, APOH, GFRA1, FOXA1, AGR3, ELAVL3, NRXN3, SCNN1A, SERPINE1, TAT, CEBPA, HLA-DQA1, SYT4, FAM131B, DEPP1, ETV5, ACAN, KCNF1, KITLG, SLCO5A1, CDK18, SLC7A2, TIMM23B, ZIC5, ERBB3, ANO5, MUC5B, H2AC20, HRNR, MME, TMEM179, RORB, HOXB13, KIF2C, KCNG1, PCDHA9, SCUBE2, SLC45A2, CCDC92B, CLGN, FAM107A, CHL1, SNAP91, PCSK2, FSIP2, PLA2G4F, CREB3L3, ROBO2, TFAP2C, CALCA, CELF4, H3C13, FREM1, GLYATL1, TF, EVC, SACK1A, SHISAL1, RGS11, FAM167A, WIF1, SPOCK3, LMAN1L, SAMD11, HMGCS2, OTP, MLXIPL, FOXJ1, HOXB9, TRIM9, BPIFB2, FLG, ELN, LAMC2, CDH2, CNTN1, GUCY2C, GRP, PADI2, NDST4, DOCK8, ASGR2, ATP2C2, RAB39A, APOA2, EPN3, DDIT4L, PAK3, HBB, VWF, CPB2, SCG3, NCAM2, MMP8, SLC22A3, ACHE, FYB2, FBN3, CLDN3, VWA2, ABCA8, COL4A6, PDIA2, FASN, BST2, LRP4, BNC1, KCNC2, STXBP6, PTCHD1, PPFIA4, SCN2A, SERPINC1, CLNK, ILDR2, PNMA3, DOK6, TCIM, CBS, SLC9A2, RASSF6, EPB41L3, GCG, GAD1, MCCC2, S100P, RP1, C8B, PRR15L, PCSK1, PLEKHS1, SLC2A10, F3, PCDHA4, CBLN1, GALNT15, COL5A1, PAX9, PAH, SLC7A8, SYN2, SERPINA3, SLC24A3, NEK2, SCARA5, RIPOR3, FMC1-LUC7L2, KCND2, TMEM63C, MAGEA6, AMACR, ATP2B3, DLX6, GNMT, RYR2, COL3A1, H2BC11, KCNC1, CABP7, C6orf141, MGST1, CALN1, STMN2, DLGAP1, GCNT3, SYNPO2, UBE2T, CENPF, H3C15, UPK3BL2, FAM111B, PCBP3, H2BC4, GHRH, HTR3A, NEGR1, ST6GAL1, NLRP1, ZG16B, PROX1, RAB3B, NKX2-2, CCL21, DCN, HCAR1, MTCL1, JCHAIN, FSD1, IFI27, ID4, ACSM1, HAMP, FAT4, SLC45A3, FMN1, TUNAR, NEURL1, SP6, RBFOX1, PCDHA13, PKHD1L1, TROAP, ATP8A2, HOXB2, UCP2, UNC5A, SFRP2, TLCD3B, DACT2, HPGD, CEACAM6, SIX3, SLC6A17, ELAVL4, SOCS2, TUBA1A, RPS27, DAPL1, UNC79, POTEM, GP2, ALS2CL, BLACAT1, CAPN13, H2AC11, LRP2, APOD, MUC17, HPX, LAMA2, CYP4F12, AMH, TFR2, ZNF516, RPL36A-HNRNPH2, ELF3, NSUN7, ADCY2, COL9A2, NWD2, FBLN2, EEF1A2, SCRT1, HOXD10, NRG1, HEPACAM2, CD177, APC2, SLC13A5, LPAR1, LCN2, PLCXD1, TM4SF4, POTEJ, AGMO, PDLIM5, GPX3, SULT1C2, H3C3, FMN2, GNG4, IQGAP3, SOX2, RPRM, ACKR1, INSM1, TRIM67, MALL, RIC3, DLK1, CREB3L1, CXCL14, AMPH, CHRDL1, SCG5, SLC2A12, SALL1, PCDH8, ACADL, SERF1B, RARRES1, KLK15, DMBT1, LRRIQ1, POSTN, BMP7, PRSS16, SLFN13, RIMS4, CLDN4, PRDM16, C11orf96, F2, AKAP12, CAMK1D, ATRNL1, IRX4, RPS17, CHN2, ALDH1A1, APCS, PRSS8, PPP1R3C, MIPEP, MDK, ZACN, OPHN1, CPAMD8, SOCS3, WDR17, IL6R, NPY4R2, DSG4, XK, BAMBI, PTPRT, G0S2, ATP2A3, GALNT17, PCLO, CECR2, AHNAK2, B3GAT1, CEP15, SELENBP1, ITIH4, CADM3, EGLN3, DLX5, SFN, CDK1, ERVMER34-1, MGAT5B, ANKRD34B, GATA2, COL11A1, MSMB, PGGHG, DRD2, BIRC3, UGT2B4, H3C11, GUCY1A2, DTNA, HOXD9, PLP1, CHRNB2, TBX3, COXFA4L2, NCAM1, PCDH7, KCNN4, KIF5C, H4C5, MYH11, ACSM2A, ELAPOR1, MAGEA3, LRRN1, SPESP1, ZNF385B, RAMP1, SLIT1, PTTG1, SRRM3, ITPRID1, ABO, TIAM1, SERPINF2, GRIN3A, CCN5, DAZ3, QPCT, COCH, RASGRF1, CDH10, KCNH2, DNAH6, RGS4, KRT15, NEB, SLCO1B3, ATCAY, DMKN, HOXC10, C1orf226, CYP17A1, CPNE7, RELN, POTEE, ASB4, PCK1, MCF2L2, IGF2BP3, CDH7, SPOCK1, NBEA, ZBTB8B, ITGB8, ACTG2, GRIK3, PHF21B, CACNA1D, SYT1, RASAL1, C6, MOGAT2, HNF4A, RAB43, SLC17A4, BRINP1, RGS7, GRAMD1B, GPNMB, FMOD, ADRA2A, H2BC9, KCNK3, CYP4X1, SAA4, ANK1, DNAH11, PLCXD3, RCOR2, MKRN3, CALML5, NAALADL2, ZNRF3, RIPPLY3, TMEM178A, DNAH8, CYP2E1, CACNA1H, KCNT1, ELAVL2, SI, CEP295NL, MAB21L1, FRZB, GRID2, ADGRF1, GRM4, NR0B2, HMCN1, FBN2, CNTNAP3, KRT14, PLXNA2, HBA1, FGFRL1, CYP1B1, CNTNAP5, CRISP3, STXBP5L, PCDHGA5, HRH3, COL8A2, RPL27, MAST1, DISP2, GFRA4, PTGIS, PIP5K1B, MUC19, MUC6, MLIP, PEG3, ADCY1, MYBPC1, LTF, FRMPD2, LAMA3, SLC1A2, KNL1, PTCHD4, B3GALT5, SPATA46, GGH, DLGAP3, H1-5, KCNH5, KCNK10, MS4A1, FOXQ1, NFIX, S100A4, ST18, EYA4, ADIRF, MSX2, DUSP2, GNAO1, XDH, PCDHA11, SV2A, CD44, SSTR5, ID3, DDC, VTN, PCDH20, FXYD6, SEC11C, MT1E, ZMAT4, SLC38A4, ERC2, COL12A1, SCD, ALOX15B, BPIFA1, CLDN18, ANXA1, NPY, SRRM4, GABRA2, ITIH3, DEPDC1, SCGN, KIF5A, SCN8A, ZBTB20, SMAD6, KCNH6, MARCHF11, TSPAN1, H2AC19, ANKRD30A, CLDN11, SAA2, CRMP1, KRT80, NEDD4L, HOXB8, PCDHGB1, SLC5A1, UGT2B15, BAHCC1, ALDH3B2, TESC, KRT5, THSD4, SULT4A1, FABP5, MMP7, C4BPA, ANO9, STEAP1, HGD, KRT17, SNAP25, REEP2, PAPPA2, ORM1, C2orf72, LRRC15, TENM2, CADPS, KRT16, GREB1L, TCF21, EFHD1, PBK, PLPPR4, MARCHF4, MAB21L2, RUNDC3A, CSMD2, PSCA, CDK6, CTXN1, SPARCL1, PRRX1, S100A10, HS3ST3B1, ADGRB2, XKR7, CDH19, MAP6, MT1X, REEP6, DBH, SLITRK5, CDHR3, FZD8, KLK11, TMEFF2, NKAIN2, GREM1, IQANK1, SHH, LRRK2, EMP1, WNK4, CDH1, ANK2, RTN1, VWA5B2, PTPRH, KCNH8, MS4A8, CA8, TRIM36, DACH2, STEAP4, TMPRSS6, HPN, RFX6, KLK2, KRT36, SYN1, PCDHGA10, SLC6A11, NACAD, DLL3, KIF1A, GDAP1, SYCP2, SIM2, DAB1, ITGB4, LDOC1, TNFRSF25, POU3F2, SNTG2, TNC, ZBTB16, EPS8L1, HPD, NRN1, MX1, CLCNKB, RASGEF1B, CALML3, TOP2A, NEBL, MET, KHDRBS2, MTCL3, CACNA1A, MLPH, A2ML1, IL33R, HOXA10, PRLHR, NWD1, PAX5, POTEH, PTN, PRUNE2, HRG, CADM2, SHISA2, C2CD4C, TENM4, NUPR1, PENK, VSTM2A, SLC25A47, ASTN1, NECTIN4, CHST1, PTPRN2, MT3, DPYSL3, HSPB8, KCNJ13, THNSL2, PTK6, CSMD1, STMN3, ELFN2, FAM163B, APLP1, ONECUT2, ALDH1A3, ASMTL, GOLGA7B, DPYSL4, SST, SLC34A2, GDF15, CAMK2N1, AGXT, CYP4F8, CES3, ADARB2, LOXL4, PPARGC1A, FKBP5, DUSP26, KNDC1, PLEKHG4B, ISY1-RAB43, DNAJC12, STMN1, NOTCH2NLA, PITX1, GCK, TC2N, KCTD8, COL10A1, B3GALT2, PCDHGB4, NAV3, FLNC, EIF3C, EFEMP1, PLOD2, ANKRD36B, ALAS2, RORC, KRT7, GIPR, MYT1L, FFAR4, VGF, HORMAD1, PDE10A, ONECUT1, SPP1, ST8SIA1, OLFM4, ADAM33, IGF2, FAT3, PCDH11X, PRELP, CARMIL2, ADM, SHROOM1, SDK2, RET, NLRP2, DCX, SPINK5, HP, DNAH5, FRAS1, AFF3, PTPRN, CHD5, CXCL8, SERHL2, THBS2, ISG15, SDS, TACSTD2, HBA2, CA10, TMTC1, SLC26A9, SLC8A3, ACTL6B, UCN3, CCND1, ADGRG2, FSTL5, PGC, SLC6A5, ADAMTS15, ENPP2, NXPH4, BRSK2, PIEZO1, GRIK2, CBLN2, ASCL1, RAB3C, KRT6A, COLEC12, MT1G, NXPH1, FGF14, ANXA3, PPP2R2B, DPP4, TFAP2B, HOXB5, CRYBG1, TAAR1, SEMA3D, SLIT2, CNR1, B3GNT3, SLC44A4, DIRAS2, TRIM29, SLC4A4, PER3, FSTL4, DISP3, APOB, H4C14, KLK12, SERPINA1, H2AC14, DLX3, POU5F2, CRP, ARHGAP6, PRR36, PADI3, ANKRD36C, FAM149A, PDGFRA, FERMT1, PPM1E, LEF1, SCN3A, AQP3, TMC5, UCHL1, PCSK1N, OPRD1, SCGB1A1, CDC25B, TRIM58, FAM156B, TTN, PMEPA1, DSC2, ADGRV1, KCNJ3, LCN10, KCTD16, IRS4, DPYSL5, NFASC, FOXA2, MXRA5, NLGN4X, MAOB, ADGRG6, HCN4, FOXP2, FGA, LGR6, RSPO2, CDH26, PRAC1, KRT20, CRABP2, ADD2, TSPAN8, MAB21L4, RGS17, CNKSR2, HIF3A, MAPK15, PLEKHH2, INSRR, FOXG1, PLEKHG5, CARMIL3, CLIP4, ZWINT, GSTA1, GADD45G, CAMK2B, CP, IQSEC3, SFRP1, TNR, ESM1, BAAT, CES1, CXXC4, GALNT13, OLFM1, MESP1, AMBP, IFI44, JAKMIP2, KRT74, FGF7, SYT5, SPON2, SULT1A4, TMPRSS2, IL17RB, SERPINF1, TLL1, H2AC17, SLC38A11, ZNF334, CHI3L1, LHX2, NAT16, GFAP, THSD7A, C2CD4B, LUZP2, SVEP1, KRT31, CCDC33, ASTN2, GRHL2, C9orf152, APCDD1, SACK1E, SERINC5, SYP, EPHA6, TRPM4, IP6K3, NOTCH2NLB, ATP1B1, AGR2, SFRP4, MUC4, CLSTN2, BRINP3, TBXT, MAP2, IGFBPL1, MUC13, GC, PCDH10, SARDH, KIAA0408, CNN1, FAM135B, COL1A1, FOSB, NAV2, C1orf116, KRT23, KRT75, SFTPA1, NTRK3, KCNK16, ASIC2, ISL1, CDK5R2, AJM1, GUCY1A1, KCNK9, PRAME, KCNK12, UGT8, LRRC26, SPTSSB, KCNK17, CASTOR2, SULT2A1, ANKRD18A, SEZ6, F5, FOXD1, SAA1, FOLH1, C1QTNF3, HGFAC, DNAH7, GPR173, CACNG4, TMPRSS3, PIGR, WDR72, WDR62, MYO15B, IL7R, CLSPN, ELOVL2, IGF1, MMP12, UTRN, CYP4F22, BRINP2, ABCC4, KCND3, SLX1A, S100A9, ABCC3, ZNF469, KCNJ6, EPHB6, ADGRB3, GFY, SNCAIP, ST8SIA5, MYT1, RGS16, TMEM145, EML5, S100A8, RGL3, PCDHA10, TYMS, SPDEF, ZNF626, ASPM, CDHR1, AR, COL4A5, GPX2, ADAMTS9, CTAGE8, PLIN5, POMC, RNF182, CNTNAP2, DTX1, TP63, CST1, PRLR, MCTP2, AZGP1, KCNQ2, NKX2-1, RIPOR2, MAP1A, CPE, EPHA7, ANO7, PRIMA1, GPM6A, NPTX2, CCL2, TMEM200C, CUX2, HLA-DRB5, MUC12, CYP4A11, EDA, AOC1, ARG1, AJAP1, CD99, SEMA4A, KLK3, CHST2, FUT9, IGFBP1, HMCN2, ABTB3, NALF1, ENTREP2, BOLA2B, C4BPB, ISLR2, SERPINB5, SIK1, SHC3, SLC4A8, FIBCD1, AVPR1A, VAMP7, DNALI1, CRACDL, TACC2, GRM8, PDK4, TENM1, EYA2, DSG2, LIPG, HGH1, RIMBP2, SLITRK6, CACNA1B, H2AC12, ABLIM2, UNC80, RBP4, SCN9A, KRT6B, MGP, ALDOB, S100A6, CA12, MAPK10, AHNAK, EFR3B, TSPYL5, GPRC5A, COL22A1, KLK4, FBP1, ALB, EHF, PDZD4, DNER, GRIK1, CEACAM1, ADRB2, PERCC1, CFHR3, PCDHGB5, SLC6A14, STK33, HOXA9, TGM2, SORCS2, H2AC16, LRFN5, PRC1, KIT, SHOX2, SERPINA10, RNF43, PROM1, APOC1, ETV1, BMP4, NUF2, POF1B, MPPED1, ENO2, PGBD5, B4GALNT4, NOS1AP, CCDC144A, KCNH7, CPLX2, ATP2B2, PTPRZ1, OR51E2, PRAP1, TMCC2, UGT1A1, PRODH, SFRP5, IFI6, ITIH1, CYP4B1, TDRD1, C3, MAT1A, LRRTM2, GPC6, COL28A1, BMP2, ALK, SRARP, CDH23, SYT11, CRYM, AGT, KRT13, PCDHAC1, ATP1A2, PCDHGA11, C4A, STK32A, MMP9, ALDH1L1, MISP, TPH1, SMOC1, C1QL1, SUSD4, PPFIA2, DLX1, SEMA3C, LAMB3, H4C15, HAL, CXCL2, STON1-GTF2A1L, CYP4F11, MAP1B, SLC6A20, SIX2, AGTR1, ACSM3, SLCO3A1, GABRA3, VWA5A, UBD, PLEKHD1, H4C12, OGDHL, ADAMTSL1, CKS2, BCAS1, MUCL1, ZNF217, CEL, EVPL, MAGED4B, JAKMIP1, PGF, PCDH9, TUBB2B, H2AC7, INA, TNFRSF19, SLPI, UTP14C, LRTM2, TDO2, SSTR1, OLFM3, CPT1C, CWH43, CELF3, ZNF26, SCG2, CYP4F3, H4C11, CBLC, C6orf132, PEG10, ABCA6, F13A1, PLXNA4, PBOV1, MASP1, ADRB1, RPL36A, RPS4Y1, SYT13, HDAC9, IGF1R, MUC16, PPP2R3B, CELSR3, FABP1, MUC3A, REN, SLC35D3, FGB, KIF26B, CHIT1, PPP2R2C, HOXD11, ANPEP, VSTM2L, FAM156A, DEFB1, PTPRD, LCN15, EPHB1, AP3B2, C14orf132, MRGPRE, COMP, BOLA2, ANKRD36, H3C2, TTC6, ASPG, TMPRSS4, CFHR1, CD36, CHGA, LMX1B, SCIN, UNC13A, KCNH3, CYP21A2, HABP2, CYP11B1, SV2B, LRG1, NKD1, IGSF9B, LRRC7, DUSP4, PLA2G2A, STON2, DDI2, H2BC18, DIO2, NLGN1, MGAT4C, TFF3, NRXN1, HILPDA, CSMD3, COL17A1, ITIH2, DKK1, CACNA1E, KIF18B, SCNN1G, TNNT1, CHRM3, SGSM1, SLC38A3, ANKFN1, ARHGAP28, CTNNA2, RGS2, KIF26A, NOL4, CHRM1, GPRIN2, INPP4B, SLC4A1, TAGLN3, RAB17, IGSF21, GTPBP6, EGF, ZNF711, JPH3, RIMS2, DYNC1I1, GCSAML, CPS1, CXCL12, AOX1, EYA1, NKX3-1, NAP1L2, SELE, ZIC2, NTRK2, BEX1, HCN2, TMSB15A, CNTN5, PKIB, CPNE4, PROM2, DSC3, PKP1, VWA5B1, RARRES2, DEFA3, SRMS, ADCYAP1, H1-4, COBLL1, SPEG, PRR9, NOTUM, CCL14, GMPR, GRIA1, DGKB, CCL19, GLI3, FAM153A, COL2A1, ZBED1, SFTPB, TPO, SORD, ADCY5, CYP27A1, DCLK1, TGM4, BEND4, CEMIP, GABRG3, L1CAM, NPIPA5, GHR, HOXC13, FAM3B, CACNA2D1, H2BC17, DNAJC6, MAGED4, MCOLN3, OR51C1, SOD3, GJA1, PPP1R1B, ABCC8, H1-3, LBP, KIF12, CDC20, KLHL14, C4B, QPRT, PTGDS, BICDL2, SOX11, G6PC1, HOXA13, ENTPD8, F9, PNMA8A, PCP4, MYH14, UBE2C, CRYAB, C2CD4A, NELL1, TSPO, GRIN1, PDZK1IP1, SFTPA2, SLC44A5, C8A, TRPM8, HES6, LPAR3, KCNJ15, APOC2, ERV3-1, AMER3, TMPRSS11E, PHLDB2, POU6F2, DNAJA4, RUNX1T1, ETV4, FCN3, PGM5, FABP4, NEXMIF, PCDHA6, PLCH2, DES, HSPA6, VGLL3, KIF19, SFTPC, LUM, HOXA11, SEZ6L2, IRS2, CPLX3, CLDN8, GABRB3, FGL1, MUC2, NUSAP1, ZDBF2, UBE2QL1, ADGRB1, TSHZ2, BEST3, IER5, CDKN2C, H2AC21, STUM, OR51E1, AMBN, SPTBN4, ROBO1, ARHGEF38, SGK1, ST6GALNAC5, CEACAM5, GABRB2, H2AC13, EPHA3, NPTX1, ESPN, FMO2, PRMT8, SLC4A11, PDE11A, H4C1, SCUBE1, NQO1, NUDT8, TENM3, APOC3, NMNAT2, FAM3D, BRSK1, POTEI, UGT1A3, ZDHHC22, TRMT9B, FRMD1, MPO, TFCP2L1, CDHR5, MAOA, OAS2, CYP8B1, KCNB2, MMP16, MED12L, UPK3A, TMEM151B, TBX1, CA9, KIAA0319, FN1, KSR2, H3C4, CFB, VWDE, BHLHA15, SLC25A6, PCDHGB3, ANKRD65, TCERG1L, GASK1B, NRCAM, STRA6, ACP3, TUBB4A, GGT6, COMMD3-BMI1, BSN, ASXL3, USP43, CFAP69, CALB1, SH3GL2, FAT1, DDIT4, SLC6A15, IRS1, SERF1A, DOK7, CIROZ, FAT2, FXYD3, SLC7A11, C11orf21, TMEM176B, THBS1, GPRIN1, CHRNA2, SHISA6, KNG1, GJB1, DOCK3, BMPR1B, SLC18A1, TNFRSF6B, CNKSR3, EDN2, AHR, YBX2, PHGR1, ABCC12, SPAG17, LMO3, PCDH15, IFI44L, LSAMP, BAALC, SMPD3, DHRS2, YIPF6, SLC7A5, CCSER1, H4C3, FBLN1, TM4SF1, RAB27B, AXIN2, CDH3, RGS1, HOXB3, TMEM178B, APOA1, TRPV6, LRFN2, CA1, TEKT2, ITM2A, HOXB6, TUBB3
